Gene lists read by software from the paper's tables and supplementary files (Rummagene). Names were converted to human gene symbols, whatever the organism studied; row order is not kept.

Genes (690): DOCK8, DYNC2I1, RPS3A, SGMS1, CHD4, VTI1B, ANKRD12, BRD4, PPP1R15A, RSF1, UBTF, CPSF6, PLCB2, PPP6R3, ZC3H15, CA1, RBM39, BSG, RNF40, EPSTI1, EMC3, TCEA1, SULF2, ALMS1, PSMD4, STRADB, CEP250, SRPK2, FCHSD2, LEF1, RACK1, RPL13A, RAB6A, FNBP4, EIF3H, GABARAPL2, DCAF6, RETREG2, BAZ1A, RIOK3, DCAF12, COX7C, RPL36, IWS1, SUDS3, DNMT1, RPS20, EZH2, CYFIP2, GON4L, ANP32B, HK1, SRP72, EIF4ENIF1, APLF, PCM1, CHD6, RPS27A, ZC3H13, XRCC6, ASXL2, ETS1, EIF2AK1, HAGH, RPL35, CHMP4B, RPS16, RAD23A, RBM38, DCAF11, PAG1, BAG1, VAPB, RNF19B, SLF1, RPL31, NSD3, RBM33, VCF1, CAPRIN1, SPTY2D1, FMC1-LUC7L2, ISCU, CALD1, WASF2, PAGE2B, NEK1, RAB27B, GLRX5, RPL11, CD4, VASP, DIDO1, ZNFX1, CFDP1, CDV3, SNCA, UQCRB, HSPA8, MAN1A2, PAK2, NACA, ALAS2, UBE2K, EXOC3, KHDRBS1, IL7R, CCT3, MAP2K3, WAPL, TRPM7, TM9SF3, FXR1, BPTF, DNAJC8, RPS15A, RSL1D1, BAZ2B, DDI2, XBP1, ESYT1, DDB1, RPL37, SLU7, THRAP3, HNRNPC, RPL7, BRD7, UIMC1, GSPT1, TRAK2, UXS1, REST, RAB2B, FNBP1, ARCN1, JADE2, PIP4K2A, BDP1, PITHD1, ZCCHC2, SIAH2, RBM27, TFDP2, KAT6A, BPGM, PITPNA, MYL6, NPRL3, GRIN2B, N4BP2L2, MORF4L1, IFIT2, SKA3, TENT5C, CDC34, PRRC2C, SANBR, ST13, RNF14, TNIP1, TMEM131L, DNAJC2, NEMF, HNRNPUL2, ASXL1, OFD1, THBS1, SRSF11, FCGR3A, EEF1A1, SP140, GNB1, ITPKB, CHAF1A, PDAP1, CUL4A, UBB, TMED9, IGF2BP2, RANBP9, LRRFIP1, GYPC, NBPF19, YBX1, XRN1, BBX, ZNF638, CLK3, PABPC4, GLYR1, NBPF8, CTCF, DDX6, NUP210, NARS1, ZC3H6, HDGF, GUK1, SNX3, VIRMA, EPB41, RPL5, PPIG, PDS5A, PDCD10, GAPVD1, RPS3, ODC1, FAM107B, RPL27A, MARCHF8, ANXA6, SAMD9, TESC, TMED2, ASH2L, CSPP1, NUCB1, RPL12, OAZ2, TPGS2, RPL41, CAPRIN2, ATP5F1B, XPO1, VRK1, FIS1, BMS1, ATP8B2, UBE2D3, ASH1L, NOP53, CHD3, KIF20B, MORC3, TRANK1, RPS26, DCK, UBE2O, LNPK, BTD, EVL, UBE2Q2, GIMAP7, TLK2, HADHA, TMC5, LYL1, UPF2, RBM23, RTF1, PHOSPHO1, PLCG1, ARHGEF12, RPL8, IRF1, TRERF1, FGFR1OP2, HMCN1, MDN1, AGGF1, GIMAP6, BRAP, EIF3E, WNK1, HEMGN, MAP1B, GBP1, GBP5, OAZ1, P2RY8, APOL6, TP53BP1, CCNI, STAT1, RNF20, TMEM63B, AP2M1, UBAP2, CNTLN, SERF2, DENND2D, NUCLEOLIN, UBXN6, CD48, ZMYND8, CEP135, PIK3AP1, CCDC91, LBH, PIM1, TRIM21, CD2AP, EIF3J, ATM, AP2A1, OPTN, TCF7, TSPAN5, SMC4, TRIR, SLC4A1AP, RNF168, UBAP1, PKN2, ARID1B, CDK12, CIRSR, RBM25, STK4, C9orf78, FLACC1, SART3, MUC3A, BTN3A1, IL32, BNIP3L, TTC1, AHNAK, ATAD2, YWHAB, BIRC2, TASOR, CASC3, R3HDM2, RPS14, CEP164, SCAF11, ADD1, PINK1, LDHB, LCOR, CCDC7, YBX3, NECAP2, STIL, PARP1, PSPC1, BAZ2A, NAPA, ATP6V0C, TNRC6C, TLE5, HBB, TXK, UBA52, EIF4B, CYTH4, CYTH1, RPL13, RPL24, CLEC2D, TFRC, USP48, GLUL, JAML, CIZ1, USP7, BCL9L, RPL26, RPL10, WDR74, PAPOLA, PPP2R2A, FOXO4, FN1, ZNF652, TRIM58, GIMAP4, MAP3K1, PSMF1, SPTAN1, NEIL3, DENND4A, TPT1, SLC25A37, EIF3G, RPL36AL, TRAF3IP3, TSPYL1, RCAN3, EIF4EBP2, PHRF1, MAF1, PCBP2, CDYL, XPO7, EEF1G, SAMD9L, RPL23A, BBOF1, FAF1, FOXO3, RPL36A-HNRNPH2, WRN, KMT2A, IKZF3, BCL2L1, RSRC2, ZNF236, RPLP2, PA2G4, ARGLU1, STRN3, UBXN7, MSN, CHMP3, SMARCA5, CELF1, MRFAP1, SRSF4, SIN3A, RPL38, ASCC2, PCMTD1, MAP7D1, GUCD1, ARHGEF6, GNAS, PRDX5, SLTM, RPS12, RAB5B, SKAP1, LARP1B, LGALS3, SWT1, GATAD2A, TNS1, PKHD1L1, PSME1, RPIA, USP12, DNAJA2, RPL21, SCLT1, HSP90AB1, PLCL2, CDC42SE2, EIF3B, SETD2, ATRX, MARF1, RPS6, SP140L, RTF2, RBL1, RNF213, HNRNPM, FIP1L1, MXI1, PSME3IP1, ZBTB35, RPLP1, FECH, NCOA4, CHMP7, MFAP1, SLFN5, ANK1, SOX6, KNL1, SMC6, STAU1, FBXO9, ADAR, PRPF38B, NPM1, FGL2, LUC7L2, RBM26, SP110, FBXW7, SSRP1, TRIP12, SESN3, DOCK10, IK, TCP11L2, CALCOCO2, NUB1, AFF1, SUPT16H, HERC1, FAU, INPP4B, CDK5RAP2, WARS1, CCNDBP1, SMARCC1, SET, CCDC18, YY1AP1, USP1, MKRN1, TMOD1, SELENOK, ARL4C, EPB42, TOPORS, CAT, TRIM22, CEP63, R3HDM4, CAMK1D, EZR, SF3A1, CNTRL, TIAM1, PARN, RSRC1, KDM5A, PARP14, RPL36A, RPL3, GNL3L, ZBTB44, RPS24, JAZF1, SLC6A8, TAX1BP1, RERE, SETD3, EEF2, CHD1, RPS11, C11orf58, MICAL2, HSPA6, SPOCK2, FBXO7, PCNT, RPS10-NUDT3, PRPF6, HP1BP3, ANKRD17, IKZF1, IFIT3, UBXN4, TMSB10, CTDSP2, PRDX6, GPX1, WHAMM, TADA2B, MARK3, RNF10, SPECC1, DTX3L, SEPTIN9, GMPR, RNF214, TOP1, GPBP1, MPP1, COPE, KDM4C, WDR26, FCGR3B, ZBTB7A, SNW1, YTHDC1, PPM1A, GOLGA4, NOP14, CD3E, SCAF8, SMC1A, DMTN, BTF3, ZMAT2, PHF3, THOC5, CLTB, TERF2IP, FYB1, SELENBP1, MRFAP1L1, AKAP7, GOLGA1, H1-2, SLC4A1, SKP1, CLNS1A, ITSN2, PPP1R2, HIVEP2, TMA7, NUCKS1, RSBN1L, PRKCSH, RBL2, GID8, RNF103-CHMP3, SEC62, RPS15, FAM117A, PLEKHG3, IGSF6, TBCEL, UBE2H, KMT5B, SYNE2, SPTA1, USP25, BAZ1B, LARP1, RAB11FIP1, CHD2, RPL17-C18orf32, EIF1, DCUN1D1, ARHGEF3, CNPY3, PSIP1, AP2B1, RPS8, MBOAT2, MGA, RANBP2, TANK, TESPA1, CBX5, FCHO2, BLVRB, ARHGAP25, ASAP1, METAP2, NEXN, RPL17, CERT1, RPL32, SLK, PTGES3, MAP4K4, HTATSF1, FAM133B, CCAR1, NFIX, CSDE1, RBM19, CEP128, MIMS2, LARS1, HECTD4, GIGYF2, ADIPOR1, RPL6, DEK, CASP8AP2, SLC25A39, HNRNPA1, MX1, OSBP2, RPL19, GBP2, RALBP1, CLPX, KDM1A, DYRK1A, EIF5B, ATG3, RANBP10, WASHC2A, STK10, ZFP91, YPEL3, TAGAP, SNRNP200, DDX21, CHD8, PPIL4, UHMK1, CCDC66, NBAS, NUDT4, SPTB, PPP6R1, AKAP9, KAT2B, IRF2, ADA2, CWF19L2, BCL11B, NOLC1, DNAJA4, NSD1, PARP9, RPL23
Column: Table2.xlsx-GSE236610-Unnamed_1; Table1.xlsx-GSE236610-Unnamed_1

Genes (723): MX1, ZC3H15, RAD23A, BCL11B, EIF5A, RERE, PLEKHG3, ASAP1, CD48, UBE2Q2, DDX24, TNRC6C, RPL21, WRN, PSIP1, RAB11FIP1, SELENBP1, IFIT2, ESYT1, RAB5B, SRPK2, ZCCHC2, USP25, CTDSP2, DENND2D, CLNS1A, YBX3, UBTF, EEF1G, SIAH2, GAPVD1, VCF1, PSMD4, PHRF1, NBPF19, TIAM1, MGA, SLC4A1, RBM39, NSD1, SWT1, CDK5RAP2, CFDP1, SGMS1, STRN3, STAU1, FAM107B, FGFR1OP2, ABCF1, DNAJC8, DOCK8, RBM27, RACK1, NECAP2, NOLC1, EIF4B, TADA2B, RPS10-NUDT3, PHOSPHO1, SLFN5, HP1BP3, SET, ATM, SUPT16H, RPL13, SRSF11, CPSF6, RSBN1L, IRF1, LNPK, JAZF1, PPP6R1, ZNF236, TMEM131L, MARF1, RSRC2, SLC25A37, PPIG, RANBP9, TOP1, CD3E, MORF4L1, SIN3A, NEMF, ANKRD12, FIP1L1, CHD2, WASF2, TCEA1, RNF19B, AP2A1, RPS24, GNL3L, EIF3H, FECH, CDK12, IK, SYNRG, EIF3B, TAX1BP1, KNL1, NBAS, CWF19L2, RPS6, MPP1, OAZ2, RPS26, EPB42, FIS1, PARP14, SCLT1, HMCN1, UBAP1, TMED9, RPS27A, EIF3J, CDYL, FCHO2, YPEL3, HK1, TPGS2, CAT, TRIM58, TRERF1, RBM33, NOP53, APOL6, AGGF1, THBS1, EEF1B2, MYL6, PLCL2, TCP11L2, RPL36A, AP2B1, PCNT, RPL36, FCGR3B, UBE2O, HSPA6, ZNFX1, STK4, GYPC, RPLP1, RAB27B, GIMAP6, NEXN, TTC1, HBB, HNRNPA1, FAM133B, N4BP2L2, MSN, BTF3, TAGAP, MUC3A, GPS2, UBE2K, RPL17, GLRX5, SMC4, RSF1, ZMAT2, EIF1, PPP1R15A, ZFP91, HNRNPC, ATRX, CYFIP2, CLK3, PKN2, KMT5B, GATAD2A, PRPF8, TBCEL, CASC3, PPP1R2, WASHC2A, SP110, CNPY3, THOC5, TFRC, FMC1-LUC7L2, RPIA, ZBTB44, BAG1, IWS1, LARP1B, ARHGAP25, UXS1, P2RY8, PTGES3, RNF40, PRDX5, PAK2, ATP5F1B, PDXDC1, TFDP2, RETREG2, NPM1, RPL23, SLC25A39, CSDE1, CHMP4B, CYTH4, UIMC1, PRPF6, TP53BP1, RPL8, UBE2H, ST13, NUB1, ARL4C, TLK2, FLACC1, XRN1, TCF7, SESN3, RBM38, CLTB, PRPF38B, CD2AP, GRIN2B, BRD7, RNF10, GMPR, XPO7, DNAJC2, PIM1, FAF1, TSPAN5, CEP135, SNRNP200, BRAP, PITPNA, WAPL, GPBP1, PARN, SF3A1, R3HDM4, PDS5A, LGALS3, HNRNPUL2, SMC1A, RPL10, SMARCC1, TM9SF3, RNF14, MT-ND3, PHF3, GIMAP4, TRIM21, NARS1, EZR, FGL2, USP1, TRAK2, CAMK1D, SSRP1, RPL7A, RPL11, APLF, KAT2B, FOXO3, CCDC7, SELENOK, EEF2, ATP8B2, UBAP2, EIF4ENIF1, PIK3AP1, THRAP3, IFIT3, RPL3, MXI1, RPL32, CIZ1, RBL2, XRCC6, OPTN, MAF1, CERT1, MDN1, EPSTI1, CSPP1, KDM1A, LYL1, TRIM22, CHD1, CNTLN, ZNF638, FXR1, MAN1A2, RNF168, STAT1, NEK1, RPS18, USP12, AKAP9, PABPC4, CELF1, CHMP7, SRP72, GPX1, LBH, EMC3, RCAN3, CCDC91, ARCN1, CEP250, PRDX6, SEC62, DOCK10, PARP9, HERC1, ITPKB, MKRN1, HADHA, KDM5A, SART3, TESPA1, PA2G4, PARP1, FYB1, NUCLEOLIN, RPL6, EIF3G, HDGF, RANBP2, SLTM, UBXN7, SERF2, SKP1, BPGM, SAMD9L, DCAF6, NFIX, RNF214, TANK, GID8, CEP164, DENND4A, MT-ND2, DNAJA4, NBPF26, CALD1, ETS1, VTI1B, STK10, ARGLU1, KLF13, DIDO1, ARHGEF12, PFDN5, MAP4K4, RPL5, LDHB, RPL26, KAT6A, CD4, ASCC2, TNIP1, BSG, ARHGEF18, NCOA4, SP140L, RNF213, BBX, SKA3, RPL27A, WNK1, MFAP1, FNBP4, COPE, USP7, UBA52, BRD2, SPTY2D1, TNS1, PPIL4, XBP1, CAPRIN1, SNW1, PCBP2, BAG6, CCDC66, HTATSF1, JADE2, WARS1, SYNE2, ASXL2, ZBTB35, RPLP2, WDR74, PKHD1L1, YTHDC1, TRIR, RPL7, GUK1, FN1, RBL1, OFD1, DCAF12, MUC4, DDX6, ASH2L, CCAR1, MT-CYB, MARCHF8, RSL1D1, FBXO7, TASOR, VRK1, IL7R, C11orf58, SRSF4, EVL, ITSN2, KDM4C, SANBR, SPECC1, PLCG1, RPL36AL, ZNF652, TMSB10, ASH1L, NOP14, YWHAB, RPL31, RPL24, SMC6, VAPB, RPL35, ANKRD17, RSRC1, ANP32B, RBM23, CHD6, EIF4EBP2, EIF3E, PINK1, WDR26, KHDRBS1, LUC7L2, R3HDM2, YY1AP1, NACA, GLYR1, GNAS, CHD8, UPF2, OSBP2, RPL17-C18orf32, TMOD1, MT-ND1, PPP2R2A, PCM1, BAZ1A, PITHD1, RTF1, RPS3, ADD1, HIVEP2, PDCD10, TMEM63B, MRFAP1L1, ATAD2, VASP, LCOR, CCDC18, ASXL1, STIL, MICAL2, CHAF1A, GIMAP7, NUCKS1, RNF20, DNAJA2, DYNC2I1, DTX3L, BIRC2, FAM117A, PSME1, PPP6R3, UQCRB, ADIPOR1, FOXO4, AFF1, RPL12, PLCB2, DDB1, HSP90AB1, C9orf78, METAP2, ALAS2, SP140, FBXO9, PPM1A, CHMP3, RPS11, RBM26, MAP7D1, CNOT3, HSPA8, CNTRL, RPS17, RPL36A-HNRNPH2, GON4L, MAP1B, NSD3, VIRMA, IKZF3, TESC, SPOCK2, GLUL, TSPYL1, BMS1, EEF1A1, TRNP1, NPRL3, PSME3IP1, MPIG6B, TPT1, SNCA, RPS3A, RNF103-CHMP3, MATR3, TXK, NBPF8, NUCB1, ALMS1, CAPRIN2, CHD3, SLC4A1AP, UBXN4, TRANK1, CCT3, AHNAK, GABARAPL2, GIGYF2, H1-2, NUDT4, ZC3H13, BAZ2A, CCNDBP1, EEF1D, HLA-A, RPL38, BTN3A1, ATG3, SLK, IKZF1, LEF1, BLVRB, TMC5, EPB41, MBOAT2, EIF5B, STRADB, ARHGEF6, NEIL3, GOLGA1, PRRC2C, HEMGN, FBXW7, ARID1B, FCHSD2, ZMYND8, DYRK1A, TLE5, SEPTIN9, SLU7, MAP3K1, JAML, BTN2A1, AP2M1, RBM19, UBB, SAMD9, SPTA1, SLC6A8, ZC3H6, PSMF1, RPS16, ANK1, RPL37, CBX5, ANXA6, LRRFIP1, DDX21, RIOK3, RAB6A, SPTB, LARS1, PDAP1, BAZ1B, LARP1, CHD4, AKAP7, BTD, PIP4K2A, CEP128, KIF20B, CEP63, ADAR, DNMT1, UBXN6, HNRNPM, MORC3, TENT5C, HECTD4, BAZ2B, TRAF3IP3, BNIP3L, PCMTD1, SOX6, BCL2L1, SUDS3, DDI2, FNBP1, MARK3, SETD2, RTF2, UBE2D3, GUCD1, RALBP1, GNB1, PSPC1, CYTH1, GSPT1, SCAF11, CDC42SE2, BBOF1, INPP4B, EZH2, PAPOLA, ATP6V0C, MAP2K3, ISCU, RPS12, MRFAP1, SPTAN1, TERF2IP, GBP2, FCGR3A, CCNI, PRKCSH, DCAF11, PSMB8, BDP1, REST, CTCF, DCUN1D1, BCL9L, TOPORS, USP48, GBP5, IGSF6, RPS8, TMA7, IGF2BP2, RPS15A, HPS1, OAZ1, XPO1, IL32, CLPX, TRIP12, CDC34, PAGE2B, TRPM7, SKAP1, SMARCA5, ZBTB7A, RBM25, SNX3, SETD3, RPL19, CDV3, TMED2, MIMS2, SCAF8, KMT2A, SLF1, NAP1L4, PAG1, CLEC2D, CA1, ADA2, RPS20, HLA-B, CALCOCO2, RAB2B, COX7C, ODC1, RPS14, BPTF, CASP8AP2, DEK, WHAMM, FAU, RPL41, SULF2, UHMK1, RPL23A, YBX1, NAPA, ARHGEF3, NCOR2, IRF2, RANBP10, GOLGA4, DMTN, CUL4A, EXOC3, RPL13A, HAGH, BRD4, DCK, EIF2AK1, NUP210, GBP1, RPS15
Column: Table2.xlsx-GSE236610-Unnamed_2; Table1.xlsx-GSE236610-Unnamed_2

Genes (219): S100A9, ABCB6, GTF3A, DLGAP2, JAK2, BBS5, EVL, TMED4, TMEM53, TLL2, WDR48, TNNI3, TMEM80, EPHX2, SFRP1, DNAAF3, PYGL, QSOX1, DRC3, SLC16A9, PPDPF, DUSP13B, TM7SF2, WNT9A, KCNN3, COL6A3, PRRT2, PLEKHG5, CCND1, WTIP, SNAP47, CACNA2D2, ARHGAP33, OSM, G6PD, HEMK2, TRUB1, WBP1, ANKRD33B, DELE1, GABARAPL2, IGFLR1, IL13RA1, ARSL, CCR1, PGPEP1L, SGCG, PALLD, TSPAN9, TSPAN32, MNMIP1, CHRNG, TLR2, SLC6A1, ABHD11, CTSC, PPIL1, PLCD3, PRKCD, DYRK1B, GPATCH4, HYI, TLCD2, PARP10, DCUN1D5, SPATA20, SLC36A1, BIRC7, EZR, GPRASP2, GDPD3, LILRA2, AGFG2, NDUFA10, P3H2, HTRA1, SLC2A1, FPR1, LDHA, PLCE1, H1-2, CEP85, ATP5IF1, SGSM1, CMTM5, HEY1, ACBD4, MTURN, ACVRL1, TBC1D1, ZSCAN18, ABHD18, CD53, LPCAT3, MIEF2, POU4F2, MARCO, TGM2, SMPD3, SLC26A11, TUBA3E, PCBP2, C1orf105, IVD, COL7A1, PIK3IP1, CCND2, NT5DC3, CPT1B, TSPOAP1, ADGRE2, KLHDC9, EIF4EBP3, CRYM, DVL2, BRSK1, PDZD4, APOA1, CD163, TUBA3D, PRDX6, F2, DYNLT2B, ANKMY1, TPCN1, ANPEP, SH2B1, ABCG2, SCN2B, BEND5, ZNF875, GPR27, CDH23, RAB26, FAXDC2, INO80E, FRS3, LYVE1, NT5DC2, TEAD2, SDSL, PARD6G, CYP46A1, USP11, PEDS1, GARNL3, PPP1R3E, SAMHD1, ADA, HHAT, SLC25A27, TNFRSF25, KLHL13, MBD2, CHD5, POTEC, RCCD1, S1PR3, ATRNL1, KCNJ4, FGF18, RAB28, RBP7, CTSB, CBY1, PATZ1, TMT1B, KAZALD1, PTP4A2, PLA2G4B, EIF2D, PLIN2, STRAP, TUBA1C, CD300C, SLC36A4, MYL2, FCGR2A, VPS8, HMOX2, CDKN2D, FBF1, FRZB, LRP5, RBMX2, VAMP2, MGST3, CHDH, RABGAP1L, F3, SIGLEC9, ZP3, MPC1, ERBB2, ACACA, COPS3, FGGY, SERPINA3, STX16, DCST2, PEX12, FNDC1, MLLT3, FCER1G, KAT2A, MYEF2, HCK, PLA2G2A, DUSP28, LRRC1, TRIM73, HSPB7, KIF13A, MOAP1, PAFAH2, MAFB, SLC38A3, CD59, RGS11
Column: Table2.xlsx-GSE99321-Unnamed_1; Table1.xlsx-GSE99321-Unnamed_1

Genes (223): FRS3, P3H2, SLC25A27, TMEM80, PCBP2, CDH23, SAMHD1, FPR1, CACNA2D2, FCER1G, DRC3, PIK3IP1, HEY1, PPIL1, CD300C, ABHD18, GPR27, KLHDC9, COL6A3, HMOX2, MYL2, IVD, HHAT, SNAP47, TLL2, POU4F2, CYP46A1, SLC6A1, MAFB, GARNL3, CD163, GTF3A, RAB26, TSPAN32, TGM2, ERBB2, CDKN2D, PPP1R3E, NT5DC3, DUSP28, HYI, CCND2, DVL2, PRKCD, KAT2A, PLCD3, DNAAF3, PLIN2, SFRP1, TM7SF2, NT5DC2, DELE1, COL7A1, CCHCR1, CEP85, TMT1B, STRAP, ABCB6, WNT9A, CBY1, RABGAP1L, EVL, MBD2, ATRNL1, CTSB, PLEKHG5, TMEM53, EIF4EBP3, PYGL, S1PR3, SLC2A1, PLCE1, APOA1, VAMP2, GABARAPL2, FRZB, SLC36A4, CMTM5, MPC1, LDHA, PGPEP1L, SLC26A11, PAFAH2, EIF2D, SMPD3, INO80E, PARD6G, LRRC1, CHRNG, SGCG, ARHGAP33, MARCO, WDR48, RGS11, COPS3, ATP5IF1, SLC16A9, AGFG2, FCGR2A, LILRA2, SERPINA3, OSM, DYNLT2B, TRIM73, FGGY, CHDH, FAXDC2, PLA2G4B, ZNF875, PTP4A2, TUBA1C, HEMK2, LYVE1, HCK, PRDX6, FNDC1, CCND1, ACBD4, ZSCAN18, PRRT2, MIEF2, SIGLEC9, VPS8, QSOX1, TUBA3D, TNFRSF25, IL13RA1, F2, DHRS11, MLLT3, PPDPF, MGST3, PEDS1, MYEF2, C1orf105, DCUN1D5, SH2B1, ANKRD33B, DLGAP2, S100A9, TMED4, MYOM2, IGFLR1, EPHX2, TLCD2, LPCAT3, DCST2, KCNJ4, G6PD, KCNN3, CD59, CTSC, GPRASP2, PATZ1, GPATCH4, RBMX2, SGSM1, TLR2, BRSK1, CCR1, TSPAN9, SCN2B, MTURN, PLA2G2A, TNNI3, ABCG2, PALLD, TEAD2, STX16, KIF13A, TBC1D1, BBS5, POTEC, TUBA3E, FGF18, USP11, CHD5, SPATA20, ACACA, PARP10, ACVRL1, TPCN1, BEND5, CRYM, LRP5, LILRB2, BIRC7, ANPEP, ADGRE2, ADA, MOAP1, ARSL, RAB28, KAZALD1, RBP7, TSPOAP1, CD53, CPT1B, SLC36A1, PEX12, KLHL13, ANKMY1, GDPD3, WBP1, HSPB7, MNMIP1, EZR, FBF1, H1-2, DYRK1B, F3, SDSL, ZP3, TRUB1, JAK2, SLC38A3, NDUFA10, DUSP13B, HTRA1, RCCD1, ABHD11, PDZD4, WTIP
Column: Table2.xlsx-GSE99321-Unnamed_2; Table1.xlsx-GSE99321-Unnamed_2

Genes (515): LCN6, ATP8B2, YWHAQ, SLC30A1, TUBB4B, CPEB1, CCND1, SCN2B, SARM1, TAOK2, COPS7B, SLC66A2, BGN, COL21A1, HSPB1, COL16A1, EYS, ARAP3, ANP32A, HSPB8, TMEM50A, HDAC2, SLC9A1, S1PR3, F2RL2, NPPC, FBRS, ZFYVE1, USP6NL, TSPAN3, NAA80, AASS, SMOC2, ATP5MF, FUS, AEBP1, SLC26A9, TTC8, DNAJC19, TUBA8, PALLD, SEC31A, GTF3A, PAIP2, PI16, TMCO1, JMJD4, PPCS, HAPLN1, CREB3L1, CCNA1, TMEM60, UPF1, DHH, CFAP61, EGR1, EIF4A2, APMAP, ADGRF5, DYNLT2B, MXRA8, DPT, JKAMP, TPRG1L, VSNL1, USP11, GDF11, PNMA1, PROCA1, FAM174A, RASA4, RAB11B, HNRNPC, NAPB, PDZD4, B3GNT5, PRR5, STAMBPL1, ZNF512B, NSFL1C, ANXA3, MRFAP1, KIF1A, VAMP2, BMP7, HARS2, TTC9, EIF1, COMP, LSAMP, PLEKHH2, SLC25A5, SVEP1, RNF123, BRSK1, SMAD7, TMED9, KCTD11, SGTA, PTGFRN, ENDOG, CHDH, NDUFB1, POLR2M, TYSND1, GNMT, PROS1, ADAMTS15, STRADB, NDE1, ELANE, TGDS, CRELD1, PATZ1, DAZAP2, PCOLCE2, ZFP37, FAM220A, TRIM41, ASPN, GPT, GARS1, PHF21B, SEMA3G, OGDHL, CHN1, ZNF469, HSPB6, UCHL1, SKP1, PPP2R1A, UTP3, YPEL2, MYH6, EPB41L4B, LRRC1, HSP90AB1, PPP4C, TMEM107, GDF6, ORC3, THBS4, ARL13B, CDHR4, TM6SF2, AQP10, FAM107B, GSDMD, TERF2, ERCC3, DHPS, ZFAND6, TSPAN9, DUSP10, BEGAIN, CHMP5, UBE2Q2, FAM107A, RNF40, DHX9, MRPS24, ALDH9A1, CD38, P4HTM, CBARP, ABCA3, MAFK, NATD1, DDX55, SLC39A10, JAM3, NSG2, FMO4, HTRA1, CIDEA, NPPB, SMIM7, NDUFB10, KCND3, SLC25A1, HEMK1, DNTTIP1, SLCO4A1, NTNG2, BICD1, SERPINE2, IL22RA1, ZNF232, RNMT, USP19, PLVAP, ARF4, MAGI3, SUDS3, THBS2, NDNF, EGR3, PLBD1, UBE2H, CRHBP, APLP1, PI4K2A, NSMCE1, CAMK2B, SNAP47, PYCR2, CBY1, CHMP1B, MKRN2, B3GNT9, C1QL1, VSX1, SFR1, MAP4, PLN, GPR85, PENK, CALCOCO2, COLGALT2, SSPN, JRKL, IL17D, ENTPD6, ECSIT, NACA, USP51, C14orf132, CFAP251, KCNJ11, NECTIN1, ANKH, EPN3, HAUS1, COL9A1, ODC1, BCAS2, SMS, KCNN3, ARAP1, GABPB2, AP3M2, MYEF2, CCDC68, IVD, TMEM115, CEP15, PPDPF, EXOC2, FRZB, HBA2, PHYHIP, SFRP4, PDE7A, CD300LG, SLC16A9, EGR2, ZSCAN18, DST, HMGN2, ARMC9, HMOX2, FRRS1L, USF3, MTURN, KIF7, SYT9, LTBP2, DLG4, KLHL12, SOX8, GTF2B, FCF1, TSC22D2, CYP11A1, WIPF3, BRF2, ZMYND15, ADIPOQ, CYP26B1, TDP2, TBX3, CHL1, ZNF2, ART3, MNAT1, POSTN, MEI4, TMEM161A, COA6, LIME1, DHX16, FMOD, SPHK1, FREM1, TOP6BL, UBQLN2, CHMP6, SH3RF2, TCTN3, ORMDL3, COL8A2, STRBP, ENO2, FBXO8, SACS, ABHD11, TFCP2, TUBA3E, CEP85L, TMEM179, DYNC2LI1, MEI1, DDX50, KCNJ4, GPIHBP1, F2R, QPCT, FBF1, DHX8, ECM2, CRACD, ARMC10, SAMD4B, SERPINI1, TMEM254, PDK3, NALF1, PCDHGA2, UCK2, RASA4B, SSC5D, VGLL4, RGS4, MOXD1, APTX, CYP1B1, CTF1, AKIP1, COPS8, LMAN2L, DCAF11, IFT43, ACTR6, SBDS, STEEP1, UBB, PCYOX1L, HAPLN3, PCBP3, SIX1, TERF2IP, DCAKD, CP, CCRL2, CA14, RABGGTB, SLC25A14, NAP1L5, CCDC28A, C19orf33, TAF7, CCDC54, OXER1, FOXS1, COQ10B, TERF1, HBB, SQSTM1, ARF1, ZFYVE21, GABARAPL2, TMEM231, SACK1B, FCN3, EFCC1, PI15, TM9SF4, AARS2, CHLSN, OAT, COPA, LOXL1, IFI27L2, ADGRB3, BMP4, PLCE1, DYRK1B, BTBD10, DPM1, MED17, IER2, HCRTR1, COPZ2, HPS6, MAP3K3, RASL10B, ATP6V0B, MPP3, LCN10, PEX12, TMED4, FAM161B, ATP6V1H, COL14A1, PGP, USP22, ASB10, RDH11, ASPNAT, SDSL, SLC5A1, MAP2K3, ZCCHC3, CYP46A1, PIWIL4, FAP, C19orf25, SMYD1, SNCA, LUM, CILP, CCDC78, ZNF365, CFAP263, MEIOC, NAP1L3, GALNT18, COMT, RGS11, ETV3, ETV4, HADHB, FZD7, TSPYL1, SPRY1, RTN3, PRXL2A, TUBA3D, CLEC11A, PODXL2, DLL4, TRPM7, ABCG2, ZBTB47, AAR2, SHISAL1, ZMAT2, KCNQ4, CUX1, CPAMD8, PRG4, TMEM200B, KLC4, KIF13A, ATP6V1B2, OTUD5, HBA1, COL24A1, CERS1, FN1, ZMAT1, RBM4B, XG, PTPRH, AIF1L, MTUS2, SMIM30, PRODH, HSPB3, EIF4EBP1, CCZ1B, R3HDM2, CRNKL1, SRXN1, WNT9A, NOC2L, RFX5, SGPP2, CYB5R1, CCN2, H2AC6, COL12A1, BLM, TPRKB, GEM, C2CD2L, SLC7A5, DUSP6, SEZ6L, MXRA5, RUVBL1, CHST9, HMGN1, ZNF853, MAPRE1, SLC30A2, FBXL5, RNASE2, MGP, RANBP10, SMARCE1, BCOR, CSRNP2, MIMS2, GPR68, LEPROTL1, CCDC80, TMEM8B, NFE2L2, MZT2B, EVL, PCDHGA3, SGSM2, PGAM2, NDUFB9
Column: Table2.xlsx-GSE46224-Unnamed_1; Table1.xlsx-GSE46224-Unnamed_1

Genes (524): ARMC9, ARL13B, ANXA3, RASA4B, HMGN1, SMOC2, NSMCE1, PNMA1, GATAD2B, COL21A1, KCNN3, CLEC11A, SACS, FAP, RNF123, GPT, RABGGTB, BRF2, PLVAP, COL24A1, PGAM2, SLC5A1, LTBP2, NATD1, AIF1L, P4HTM, GDF11, ASPN, NSFL1C, SLC16A9, TMEM200B, DHX16, TRIM41, RNASE2, ENO2, RGS11, CCND1, PPP4C, CCDC54, ETV4, CD300LG, EGR3, EXOC2, NSG2, NDNF, GNMT, STRADB, NALF1, PHYHIP, ZFAND6, SGSM2, CD38, COL16A1, VGLL4, HMOX2, RGS4, KLHL12, COL9A1, MRPS24, COQ10B, TTC8, TOP6BL, PGP, NDUFB1, IL17D, STEEP1, WIPF3, PTPRH, IFT43, C14orf132, SQSTM1, HBA2, AAR2, SKP1, VSNL1, IVD, RNF40, PATZ1, HSPB6, ADIPOQ, TMEM161A, HAPLN3, RTN3, ORMDL3, TAF7, DYRK1B, TMEM107, JAM3, SNCA, DDAH2, BEGAIN, KIF7, CHDH, PPCS, POLR2M, CBY1, MXRA5, APMAP, H2AC6, HARS2, ARAP3, FREM1, B3GNT5, PENK, PROS1, MYEF2, ODC1, PROCA1, UBQLN2, SMIM30, ZFP37, DLG4, SERPINE2, CYP11A1, AQP10, PLBD1, IFI27L2, RAB11FIP3, ABCA3, MTURN, PHF21B, NOC2L, FAM107A, MNAT1, HSP90AB1, CCDC80, CHMP5, HBB, CCNA1, PALLD, CRELD1, DAZAP2, PDE7A, TMEM115, TMED9, HSPB8, MAP3K3, DCAKD, KCTD11, SH3RF2, PLN, COMT, FRZB, CFAP251, TUBA8, ADGRF5, ZNF365, LMAN2L, KCNQ4, CP, PPP2R1A, HEMK1, SDSL, GDF6, CEP85L, LEPROTL1, GTF2B, EIF1, ZBTB47, TM6SF2, ARAP1, SRCIN1, HSPB1, NTNG2, AASS, CEP15, SEC31A, TM9SF4, PPP1R10, TCTN3, POSTN, SMARCE1, PCBP3, SARM1, COLGALT2, USP19, EPN3, SEZ6L, FAM174A, ARF4, GSDMD, SYT9, GPR68, CYP26B1, CSRNP2, CCDC68, FUS, HPS6, MEI4, BICD1, FAM220A, ZNF232, SAMD4B, FMOD, NPPC, CCDC28A, ABHD11, MAGI3, APTX, UBB, NAPB, DDX24, F2R, BCOR, FAM161B, CERS1, CDHR4, SCN2B, PLCE1, MAPRE1, MOXD1, HCRTR1, TERF2IP, CREB3L1, ZNF853, F2RL2, LSAMP, TPRKB, LCN10, ATP6V0B, FCN3, ZNF512B, EIF4EBP1, CRACD, STRBP, ATP8B2, SEMA3G, ZNF2, HAPLN1, C1QL1, NDE1, ELANE, S1PR3, TDP2, SLCO4A1, DDX50, LUM, HMGN2, TTC9, TMEM8B, ANP32A, ZMAT2, TMEM60, GALNT18, SLC30A1, FZD7, TUBB4B, SLC43A2, SLC26A9, ZNF469, SACK1B, ENDOG, TSPAN9, SLC66A2, CHST9, SLC25A5, PRODH, TRPM7, ERCC3, CTF1, B3GNT9, COMP, NAA80, SPRY1, PCDHGA2, ADAMTS15, ORC3, SLC39A10, TSPAN3, CHLSN, CFAP61, ATP6V1B2, PODXL2, DPM1, DDX55, TMEM50A, CHL1, VAMP2, NDUFB10, SMS, CA14, CFAP263, KCNJ11, COL8A2, XG, TGDS, ENTPD6, CYP46A1, ZFYVE1, MED17, TUBA3E, FCF1, ETV3, BTBD10, CCRL2, DHX8, TUBA3D, C19orf25, AEBP1, EIF4A2, EYS, HADHB, IL22RA1, THBS4, MPP3, UPF1, USF3, PRXL2A, BGN, FRRS1L, OGDHL, EGR1, SGTA, DHPS, CHN1, RUVBL1, CILP, JKAMP, DYNC2LI1, BLM, COPS7B, SUDS3, AP3M2, RASA4, DCAF11, ART3, AKIP1, ASPNAT, CALCOCO2, FBF1, ABCG2, CYP1B1, SRXN1, ASB10, TPRG1L, TAOK2, SPHK1, MAFK, RANBP10, ATP5MF, R3HDM2, SMIM7, MEI1, SIX1, SLC25A1, APLP1, COPZ2, SERPINI1, DNTTIP1, USP11, CIDEA, FBXL5, MTUS2, CHMP1B, ZFYVE21, PEX12, ARF1, TMEM231, UBE2H, BCAS2, JMJD4, GPIHBP1, PI16, ZMYND15, SFR1, PLEKHH2, SMYD1, TSC22D2, UCHL1, ANKH, CRHBP, CCN2, CPAMD8, MYH6, PRG4, MZT2B, FBRS, VSX1, SSPN, TFCP2, CBARP, ADGRB3, RASL10B, DHH, SVEP1, PAIP2, LCN6, FAM107B, CUX1, TERF2, KCNJ4, WNT9A, EVL, USP6NL, COA6, HAUS1, UBE2Q2, MIMS2, TMED4, COPS8, SGPP2, HDAC2, DDX39B, ARMC10, NAP1L3, MAP4, OAT, OXER1, PCYOX1L, SLC7A5, PI15, CAMK2B, TC2N, PCOLCE2, TMEM179, KIF13A, USP22, GABARAPL2, KCND3, COPA, DNAJC19, CCDC78, IER2, FBXO8, EGR2, CCZ1B, DLL4, DST, SLC9A1, FOXS1, QPCT, SLC25A14, ZSCAN18, FMO4, LIME1, SFRP4, PTGFRN, STAMBPL1, DUSP10, C2CD2L, PRR5, CHMP6, CYB5R1, PIWIL4, RNMT, EFCC1, COL12A1, LOXL1, JRKL, GTF3A, DPT, GPR85, DHX9, NFE2L2, CPEB1, DYNLT2B, RFX5, SOX8, NACA, UCK2, SLC30A2, SHISAL1, PPDPF, NECTIN1, RAB11B, GABPB2, TMCO1, THBS2, BMP4, YPEL2, BMP7, LRRC1, NDUFB9, MKRN2, ECM2, PYCR2, KLC4, USP51, EPB41L4B, C19orf33, RBM4B, AARS2, MXRA8, MRFAP1, COL14A1, TMEM254, FN1, DUSP6, MEIOC, HSPB3, PI4K2A, ECSIT, RDH11, NPPB, GARS1, HTRA1, SNAP47, SSC5D, SBDS, HBA1, HNRNPC, MAP2K3, TERF1, GEM, ATP6V1H, ACTR6, CRNKL1, SMAD7, PDZD4, PDK3, KIF1A, TSPYL1, ZMAT1, BRSK1, NAP1L5, TYSND1, ZCCHC3, OTUD5, UTP3, PCDHGA3, TBX3, YWHAQ, MGP, ALDH9A1
Column: Table2.xlsx-GSE46224-Unnamed_2; Table1.xlsx-GSE46224-Unnamed_2

Paper: PMC12350270
